Paper: PMC7994712
Source: Rummagene, which extracts columns of genes from supplementary tables. Genes are given as human symbols even where the study used another organism, and not in the table's order.

Column: 41467_2021_22076_MOESM4_ESM.xlsx-S_Table_1_and_S_Figure_1b-Unnamed_0
Genes (5): SSTR1 SSTR3 SSTR2 SSTR5 SSTR4
